Paper: PMC10806268 (part 139 of 167)
Source: Rummagene, which extracts columns of genes from supplementary tables. Genes are given as human symbols even where the study used another organism, and not in the table's order.

Column: mmc5.xlsx-h_all_v2022_1_Hs_symbols-Unnamed_761
Genes (210): ABCC11, ABCC6, ACTN2, ADAP2, ADTRP, AIRIM, ANO1, API5, AQP4, ARF4, ARHGEF7, ARRDC3, ATP13A1, ATP6V1B1, ATP6V1G1, ATRAID, ATRN, B2M, BCL2L1, BMP2, BMPR2, BRAF, BRMS1, C1QC, C4BPA, CALCA, CALCR, CAND1, CCL11, CCL21, CCL3, CCNA2, CCNG2, CD5, CDH1, CEP290, CFAP43, CFL1, CHCHD10, CHD7, CIAO2A, CSRP3, CTF1, CUL7, CYP27C1, DDIT4, DDX41, DNAJC3, DNAJC5, DNAJC6, DOLPP1, DPH6, ELOC, FADS1, FBXL15, FIS1, FMN2, GATAD2A, GNPAT, GPAM, GPR15LG, GRXCR2, HAUS3, HDAC10, HDAC3, HESX1, IL12RB2, IL17RC, IL2, IL2RG, INAVA, IRF5, IRF8, IRS2, JAK1, JPH4, KCND2, KIF1A, KLF4, KRT36, LAMA5, LCE1E, LGMN, LLGL1, LMO2, LMOD3, LTF, MAL, MAML1, MAN1A1, MAP2K5, MAPK1, MARCHF2, MARK1, MBP, MCUB, MEF2C, MICAL1, MITF, MLST8, MMP2, MSH3, MSL2, MSN, MTDH, MYL2, MYO1C, MZF1, NAF1, NANOGP8, NCBP1, NDRG4, NDUFB10, NDUFB2, NOL8, NOTCH2, NOTCH3, NPR2, NUDT1, OOEP, OPCML, OR51A4, OR51B4, OR52N4, OR5T3, OSCAR, OXA1L, P2RX4, P2RY12, PAWR, PAX2, PAX9, PCID2, PDGFD, PEBP1, PLEKHB1, PLPPR2, PMCH, PNPLA3, PPOX, PRKAA1, PRKCA, PRKCB, PRKCD, PRKCZ, PRLH, PRPSAP2, PSMF1, PTGER4, PTPRG, PTTG1, RAC1, RANBP1, RANBP3, REEP1, RETN, RHOA, RNF185, RNF216, S100A6, SCNN1A, SEMA5A, SLC1A1, SLC1A3, SLC25A18, SLC2A9, SLF1, SMPD1, SMURF2, SNRNP70, SNRPC, SOX11, SOX18, SOX2, SPAG9, SPDYE3, STAT5B, STIM1, STK40, STYXL2, TAOK2, TAOK3, TBX20, TCIM, TFRC, TGFB1, TGFBR1, THY1, TNNC1, TOPAZ1, TPR, TRAF6, TRPM2, TSPAN8, TTC12, TTLL7, TUBA4B, TXK, UBAP1L, UBE2B, UBE2D3, UBE2D4, USP13, VDR, VGF, WNT5A, YWHAH, ZAR1L, ZNF761, ZW10

Column: mmc5.xlsx-h_all_v2022_1_Hs_symbols-Unnamed_762
Genes (209): ABCC8, ACTN1, AICDA, AJAP1, ANAPC5, ANGPT4, ANGPTL8, AP3B1, ARAF, ARLN, ARNT, ASPH, ATP2A3, AXL, BACH1, BARHL1, BCAS3, BET1L, BMI1, BNIP3, BRCC3, C15orf62, C1QBP, C1R, C4BPB, CACNA1A, CALM2, CALM3, CBLB, CCL22, CCL5, CCN3, CCNH, CDK5R1, CEACAM1, CEACAM3, CENPW, CEP55, CEP95, CERK, CHMP3, CLN6, CSRP3, CTAGE15, CTPS2, CX3CL1, DCP1A, DCUN1D5, EAF1, ELL3, ELOB, ERCC6L2, EXOC4, EXOSC4, FAM135B, FASTKD4, FBLIM1, FLVCR2, FNDC4, FOXJ2, G6PC2, GADL1, GRIPAP1, GSTA1, HR, IDO1, IFNK, IL13RA1, IL2RA, IL3RA, IMMP2L, INIP, INSC, IQGAP1, IRF6, ITGB1BP1, JAK2, JCAD, KCNK16, KDR, KIAA0319, KIF3B, LAMB1, LCE1F, LRAT, LRRK1, LTK, MAGI1, MAN2A1, MAN2A2, MARCHF6, MBP, MBTPS2, MC1R, MED11, MEGF10, MELTF, MFHAS1, MLH1, MLXIPL, MOSPD1, MOV10, MTARC2, MTNR1A, MUC1, MYO18A, MYO1A, MYO5A, NCK1, NDRG4, NDUFB3, NDUFC1, NOTCH4, NR1D1, NRAS, NRP2, OPHN1, OR11H7, OR51A2, OR51B2, OR56B2, P2RY1, PAFAH1B1, PAX2, PBX1, PEX3, PHYHIP, PINK1, PINX1, PIP5K1A, PKN1, PLEKHO2, PLPPR4, PNOC, POU4F1, PRMT6, PRNP, PSEN1, PSTPIP2, PTPRM, RAD51, RARA, RGMA, RIOK2, RO60, RPL14, RPL15, RPL38, RSAD2, RSPO3, RTN4, S100A7, SDC1, SEMA7A, SFRP4, SHMT1, SLC12A6, SLC1A1, SLC1A4, SLC25A3, SLC2A1, SLC35A5, SMARCA2, SMPD4, SNCA, SNX19, SOST, SOX15, SOX3, SPAG16, SPDYE2, SPINT4, SPRN, ST6GAL1, STK10, TFAP2E, TGFB1, TGFB2, TGFBR2, TMEM185A, TMF1, TMSB4X, TNNI1, TPGS1, TPST1, TPTE2, TRAF7, TRIM15, TSG101, TSHB, TYK2, TYW2, UBE2D1, UBE2G2, USP17L2, VARS2, VEGFA, VIP, VPS33A, VPS4B, WASF1, WLS, WNT4, WNT7A, XBP1, YLPM1, ZBBX, ZBTB25, ZNF714

Column: mmc5.xlsx-h_all_v2022_1_Hs_symbols-Unnamed_763
Genes (207): ACADVL, ADAMTS16, ADAP2, ANAPC7, APPL2, APTX, ARID1B, ASIC2, ASPNAT, ATP2B1, ATP6AP1, AURKAIP1, B2M, BAG5, BARX1, BFAR, BICD1, BMAL1, BRCA2, BRIP1, BTK, C15orf62, CACNA1B, CALR, CAMK1, CASR, CASS4, CCL23, CCL7, CCNB3, CD28, CD40, CD46, CD6, CDH24, CER1, CHST7, CHUK, CLIP4, COX7A2L, CXCL1, DAZAP2, DBNDD2, DEFA1B, DNAJC5, DOC2B, EIF2AK4, EIPR1, EPC1, FASLG, FIG4, FOSL1, FPR2, FSD1, GADD45GIP1, HAVCR2, HBB, HLTF, IFT70A, IL4R, INHBB, IRF7, JAK3, KCNMA1, KIR2DS4, KLF4, LAMB2, LCE2A, LDAF1, LMAN1, LMF1, LMO7, LRP1, LYN, MAN2A1, MAP1A, MAPKAPK2, MCF2, MED10, MED27, MEPCE, MGST1, MMP8, MOB3B, MRNIP, MST1R, MUC4, MYBL1, MYO1C, MYO6, MYOM1, NDN, NDUFB4, NDUFC2, NIBAN2, NOVA2, NRDE2, NRP1, NUB1, OR11H4, OR4C5, OR52N5, OTOR, OTX2, PAFAH1B1, PAX5, PBX2, PCK2, PCYT2, PDE3A, PGAP1, PGLYRP1, PIK3R3, PIM1, PINX1, PKN1, PLPPR4, PNP, POU1F1, POU4F2, PPIA, PPP2R1A, PPP2R3C, PRDM1, PRKCD, PRKD1, PRKDC, PROM1, PROS1, PROX1, PSEN2, PSTPIP1, PTAFR, PTN, PTPRO, RAB35, RAB3A, RAF1, RARG, RB1, RC3H2, RHOA, RNASET2, RNF135, RRM2B, S100A8, SHMT2, SLA, SLAMF1, SLC1A2, SLC2A1, SLC2A3, SLC2A4, SLC30A6, SLC48A1, SLC52A1, SNX1, SOCS3, SOX4, SOX9, SP1, SPDYC, SPDYE21, SPHK1, SPIRE1, SRCIN1, ST3GAL4, ST6GAL1, STXBP1, SURF1, SWI5, TGFB3, TGFBR3, TGIF2, TLN1, TMEM120A, TMEM231, TMPRSS9, TNFAIP6, TNFSF14, TNNI2, TP53, TP53BP1, TRAF6, TRERF1, TRPC1, TSC1, TSG101, TSSK1B, TTBK1, TXLNG, TYMS, UBE2D2, UBE2L3, UBR5, UGGT1, UNC119, VEGFC, VSTM5, WASL, WNT3, WNT7B, XRCC5, ZBTB7B, ZNF678, ZNF69, ZNF695

Column: mmc5.xlsx-h_all_v2022_1_Hs_symbols-Unnamed_764
Genes (206): ACADM, ACOD1, ACTN2, AFAP1L2, ALDH1A2, ANKRD13C, AR, ARF4, ARHGEF5, ARV1, ASB2, ASTN1, AURKB, BAG2, BEX4, BHLHE40, BLOC1S5, BMP3, BNIP3L, C1S, CACNA1C, CALM1, CALM3, CAMSAP3, CCL24, CCL8, CD46, CDC73, CDH22, CDK5R1, CEP97, CFAP73, CHST11, CHTOP, CNOT8, CXCL10, DCUN1D5, DHFR, DLG5, FAM8A1, FGF23, FIG4, FOSL1, FPR1, GAL, GGTLC3, H2AJ, HERC5, IL4, IL5RA, INO80D, ITGB1BP1, ITK, JPH2, JUN, KATNBL1, KCNK13, KCNK2, KIR3DL2, KIRREL3, KMT5A, KRT17, KRT2, LAMB3, LAMTOR3, LBP, LCE2C, LGALS12, LMX1A, LNPEP, LRP5, LRRC19, LYL1, MAP1B, MAP2K1, MAP6, MAPK1, MAPKAPK2, MCU, MDK, MESP1, METTL17, MICALL1, MIF, MINK1, MMP12, MSR1, MT3, MYH9, MYO1D, MYO9A, MYOCD, NAV3, NBDY, NDUFB5, NDUFS1, NEDD4, NFATC2IP, NMNAT1, NMUR2, NPPB, NRCAM, NSF, NSUN5, OR2T2, OR52N2, PACS1, PAF1, PAFAH1B1, PAN2, PAX6, PBX3, PCGF5, PCK1, PIK3R1, PIP5K1B, PLA2G3, PLEKHG6, POU2F1, PPIB, PPP1CA, PPP1CC, PPP1R11, PRDX6, PREX1, PRKACA, PRKCB, PRKCE, PRKCZ, PRKD1, PROP1, PSEN1, PSMB2, PTPRS, PYGL, RAD9A, RALB, RB1CC1, RBBP8, RETN, RIF1, RNF186, RNF2, RNF8, ROCK2, RPL23, RTN4R, S100A9, SALL4, SAR1A, SDCBP, SIPA1, SIX1, SKP2, SLC25A2, SLC38A4, SLC44A4, SLC4A1, SLC5A1, SMARCA4, SMDT1, SNX19, SNX2, SOX10, SOX9, SPDYE5, SPINK1, SPIRE2, SPPL2B, SPX, SQSTM1, STXBP3, SUMO1, TGFBR1, TGM2, TIGAR, TLR2, TLR7, TNFRSF9, TNFSF13, TNFSF4, TNNI3, TNP1, TRIM67, TRPC3, TRPV2, TTC3, TTN, UBE2D3, UCHL5, USP17L8, USP2, UTP6, VAMP2, VHL, WNT10B, WT1, YES1, ZDHHC6, ZFP36L1, ZFP69, ZNF598, ZNF75A, ZRANB3, ZSWIM1, ZWILCH

Column: mmc5.xlsx-h_all_v2022_1_Hs_symbols-Unnamed_765
Genes (210): ACER2, ACTL6B, ACTN3, ACTN4, ALDH1A2, ANXA8, AP3B1, AQP4, ARAP3, AREG, ARHGAP15, ARHGAP44, ARL1, ATG2B, ATP2B2, ATP6V0E2, ATP6V1E2, ATRIP, BBS7, BID, BMP4, BNIP3L, BORA, BRD2, BSG, C2, CACNA1D, CALM3, CARTPT, CASZ1, CAV1, CCDC47, CCL11, CCNB1, CCR2, CD14, CDC25A, CDNF, CEP97, CHCHD10, CLEC7A, CRYL1, CUL3, CXCL11, CXCL9, CYTH3, DDX49, DEFB103A, DNAAF19, DOLPP1, DUSP16, EIF1AY, ENPP2, EPB41L5, ERBIN, ERGIC2, FCHSD1, FEM1C, FGF23, FOXP3, GPATCH1, GPR37L1, GSDMB, IARS2, ID1, IFT57, IL38, IL4R, IL6R, INS, ISL1, ITPK1, ITSN2, KCNK12, KCNK3, KDM3A, KDR, KIF23, KIFC2, KISS1, KLHL24, LAMC1, LAT, LCE2D, LDLR, LRPAP1, LXN, MAP2, MAP2K2, MAPK3, MARCKSL1, MCUB, MDK, MECP2, MESP1, MIER2, MIF4GD, MMP14, MST1, MTCP1, MTM1, MXD1, MYB, MYO1E, MYO9B, NASP, NDUFAF2, NDUFB6, NDUFS2, NEDD9, NHERF1, NPR1, NR1D1, NTF3, OR2T5, OR52E6, OR52N1, OTULIN, PAK1, PARD3, PAX9, PCID2, PCK2, PDE2A, PIAS1, PIP, PIP4K2B, PLA2G3, PLCE1, PMEPA1, PMP22, POLR3GL, PPP1CB, PRKDC, PROX1, PSG9, PSMD2, PTPRZ1, PYCR3, RAB2B, RAB44, RAD51, RAN, RAP1A, RASL11A, RBL1, RCSD1, RELA, RGL3, RHOB, RNF8, RPL23, RTCB, S100A12, SAXO6, SERPINE1, SH3RF1, SKIL, SLAMF1, SLC17A9, SLC2A4, SLC30A5, SLC30A6, SLC4A11, SLIT2, SMARCB1, SMTN, SORL1, SOX11, SPHK1, SPHK2, SPTA1, SRC, ST3GAL1, STARD13, STAT1, SYVN1, TCN1, TCTN1, TGFB1I1, TGFBR2, THAP11, THBS1, TLR3, TNFSF9, TNNT1, TNP2, TRIM14, TRIM46, TRIM8, TRPC4, TSGA10, TTBK1, TTC21B, TUFM, TYMS, UBE2E1, UBE2G2, UCP2, UGT1A1, USP17L24, USP17L7, VAMP8, WNT11, WNT2, YY1, ZAP70, ZNF335, ZNF394, ZNF79

Column: mmc5.xlsx-h_all_v2022_1_Hs_symbols-Unnamed_766
Genes (204): ABLIM3, ABRAXAS1, ADAMTS1, ADIPOQ, ADIPOR1, AHI1, ANO1, AQP5, ARF6, ARSL, ASAH2B, ASCL3, ASIC1, ATP2B1, ATP7A, BANF1, BAZ1B, BCL10, BMP2, BMP4, BOK, BRCA1, BSN, C3, CABP4, CACNA1E, CALM3, CALR, CALY, CARMIL3, CCKAR, CCL13, CCL25, CCNJL, CDC14A, CLOCK, COMMD10, CPSF4, CTTNBP2NL, CWC15, CXCL12, CYP26C1, CYTH1, DCLRE1A, DEFB103B, DENND10, DLGAP2, DRGX, EAF2, EFL1, FAR2, FOXP3, GGTLC2, GPAM, GPR55, HES5, ID2, IL21, IL5, IL6ST, ING5, INSR, ITPKA, JAK2, JAKMIP2, JPH1, KCNMB1, KIF26B, KLHL13, KLRD1, KLRK1, KMT2D, KRIT1, KRTAP4-11, LAMC2, LATS1, LCE3A, LEP, MAP4, MAPK1, MARCHF7, MDM2, MEF2A, METTL3, MINK1, MLLT6, MLXIPL, MNDA, MRPL14, MS4A1, MST1R, MTNR1B, MYBPC1, MYO5A, MYOCD, MYOD1, NANOGP8, NBN, NDUFB7, NDUFS3, NEURL4, NEUROD4, NFE2L2, NOX5, NR4A3, NSD3, NTRK1, OC90, OR14I1, OR52E8, OR5AL1, ORMDL3, PAK1IP1, PALM, PCYT1A, PDXP, PERP, PHOX2A, PKM, PLAAT4, PLEKHA8, PLOD3, POU3F3, PPARD, PPP1R8, PPP1R9B, PPP2R2D, PRKCB, PRKCE, PRKDC, PRKX, PRR5L, PTCD3, PTH, PTK2, PTPRQ, RAB44, RAF1, RALGAPB, RBL2, RTN4R, RUNX1, S100A13, SACK1D, SCGB1A1, SELENON, SELL, SETD5, SGTB, SHTN1, SLAMF8, SLC25A11, SLC25A51, SLC2A1, SLC47A1, SLC5A7, SLC6A4, SMAD1, SMARCC1, SOS1, SOX15, SPINK7, SRC, ST3GAL2, STAT3, STMP1, SUCO, SUFU, SULF2, SYK, TBX22, TCN2, TESMIN, TGM2, THBS2, TLE6, TLR4, TNFAIP1, TNFRSF14, TNNT2, TRIM25, TRIM37, TRPC5, TSSK6, TYR, UBE2E2, UBQLN4, UGGT1, UMOD, USO1, USP17L5, VAMP4, VPS35L, VRK3, WDR1, WNT16, WNT3, WRN, ZCCHC3, ZFP91, ZFY, ZNF630, ZNF808, ZNF85

Column: mmc5.xlsx-h_all_v2022_1_Hs_symbols-Unnamed_767
Genes (212): AAAS, ACOD1, ACP4, ACTL6B, ADAMTS19, ADIPOQ, ADIPOR1, AGK, ALX4, AQP7, ATP10A, ATP5IF1, ATP6V0D1, BARHL1, BECN1, BMAL1, BMERB1, BMP4, C1GALT1, CACNA2D3, CALCR, CALR, CAPRIN1, CCL14, CCND1, CCND2, CDC25B, CDH23, CDHR2, CDT1, CENPS, CHMP4C, CHMP6, CHRNA10, CHST6, CNOT9, CNTN2, CPNE3, CROCC, CUL4B, CXCL13, CYP39A1, DCAF15, DNAI4, DTL, DYNC2I1, EGLN1, EIF3CL, EIF4ENIF1, ELOVL1, FOXJ2, FXYD6, GAB2, GDF6, GPR137, GPR68, H3C7, HDAC8, HEG1, HES5, HLA-DPB1, ID3, IL5RA, IL7R, INCA1, INSIG2, IRAK1, ITGB1BP1, ITPKB, JUN, KNG1, LCE3B, LCK, LDB1, LGALS9, LIN7C, LMNB2, LMX1B, LRP1, MAGEL2, MAGOHB, MAGT1, MALRD1, MAP6, MAPK1, MAPK3, MAPK8, MCL1, MEAK7, MECP2, MEF2C, MOG, MRPL20, MRPS26, MT3, MTG1, MTTP, MUC7, MUSK, MYBPC2, MYO5B, NAA38, NCF1, NDP, NDUFB8, NDUFV1, NECTIN1, NFKBIA, NIBAN2, NR1H2, NR2C2, NTRK1, NTRK2, NTRK3, OAZ3, OBSCN, OR10G6, OR52E4, OR5K2, P3H2, PAK1, PALM, PEAK3, PINK1, PKP1, PLPP3, PPARG, PPP1CC, PPP1R12A, PRKDC, PRKN, PRLR, PRPF18, PSENEN, PSMC6, PSMD10, RAG1, RAP2A, RCC2, RCVRN, RIPK2, RNASEH2B, RNASEH2C, RND2, RNF14, S100B, SELP, SFN, SGK1, SH3BP5L, SHOX2, SIRT6, SKOR2, SLC17A7, SLC23A2, SLC30A1, SLC6A8, SLC8A1, SMAD2, SMARCC2, SNX30, SOHLH2, SORBS2, SOS2, SOX9, SPARC, SPHK2, SPIRE1, SREBF1, SRPK2, STAT5B, STX16, TAOK2, TBX22, TH, THBS4, THRA, TLR7, TMBIM6, TMSB4Y, TNFAIP3, TNNT3, TP53INP1, TRABD2B, TRAF2, TRAF3, TRIM55, TRPC6, TRPM1, TSLP, TSPAN8, TUBB3, TUBB8B, TYRO3, UBA52, UBE2G1, UGCG, VPS4B, WDFY4, WNK1, WNT7B, WT1, XCL1, XKR8, ZBTB7B, ZC3H12A, ZNF124, ZNF286A, ZNF333, ZNF35, ZNF622, ZP3

Column: mmc5.xlsx-h_all_v2022_1_Hs_symbols-Unnamed_768
Genes (207): ACVRL1, ADGRB1, ADIPOQ, AGTRAP, ASCC2, ATG5, ATM, ATP8B2, BAIAP2, BBS1, BMP5, BOK, BRAF, CACNA1F, CALM1, CALR, CCDC102B, CCL15, CD200, CD9, CDC42, CDK5R2, CEP192, CEP290, CHMP6, CLRN2, CLXN, CNTN5, COA6, CPAP, CPNE1, CREB3L2, CUL4A, CX3CL1, CXCL14, CXCR1, DHX35, DLL4, DPYSL5, ELOVL5, ESAM, EXOG, FADD, FANCL, FSTL1, GPHRA, GPRC5C, GRAMD2B, H2AC11, HERPUD1, HMGA2, HYAL2, ID4, IFI30, IL31, IL6, INKA2, INPP5E, INSR, IRAK2, ITSN2, JAK1, JUNB, KGD4, KL, KMT2E, KPNA1, LARS1, LBP, LCE3C, LCN1, LEF1, LHCGR, LIPM, LOXL2, LOXL3, LRG1, LRP4, LRP8, LYN, MACROH2A1, MAML1, MAPK11, MAPK3, MAPK7, MAPT, MED1, MED30, MEF2A, MEF2C, MEFV, MEIS3, MFF, MFSD2A, MMP9, MMUT, MRPS24, MTCP1, MTERF3, MTR, MTX1, MUSTN1, MYBPC3, MYO6, NDFIP2, NDUFB9, NDUFS4, NEMF, NGF, NHLRC1, NMUR2, NTN3, NTRK2, NTRK3, NUAK2, OGFOD1, OPN1LW, OR2A42, OR4F5, OR51E2, OR52E5, OTOG, PALMD, PAM, PAWR, PCGF5, PDGFB, PHLDB2, PIAS2, PIH1D1, PJA2, PKP2, PLAA, PPP1R12B, PRDX2, PRKCD, PROC, PRPF38B, PRSS12, PRTFDC1, PTPN2, RAB8A, RAP2B, RBBP7, REEP2, RNF7, RPGRIP1, RTN4R, RUNX1, S100P, SCCPDH, SCN3B, SERPINB7, SFRP1, SFTPA1, SLC16A2, SLC17A6, SLC39A10, SLC41A2, SLC6A15, SLC6A3, SMAD3, SMARCD1, SPDYE4, SPECC1, SPI1, SREBF1, SSR1, ST3GAL4, STAT6, STIL, STX11, SULT1A3, SYNJ1, SYNJ2BP, THBD, THY1, TIPIN, TLR8, TMBIM1, TMED5, TMEM67, TNF, TNFRSF1B, TNIP1, TNS1, TRAF6, TRPM2, TSNAX, TXNDC5, TYMS, UBB, UBE2G2, UBE2L3, UCN, ULK1, UMOD, UPB1, VCL, WNT10B, XRCC2, YARS1, YTHDF2, ZBTB35, ZNF287, ZNF691, ZSCAN21

Column: mmc5.xlsx-h_all_v2022_1_Hs_symbols-Unnamed_769
Genes (210): ABHD13, ABHD5, ADGRG1, AGTRAP, ANAPC11, ANO10, ANXA9, APOC1, ARG2, ARHGAP4, ARL3, ARRB1, ATP10D, BABAM2, BAIAP3, BBS4, BCL11B, BCL2, BMAL2, BOD1, C3AR1, C4A, CALCB, CAMK2A, CAMLG, CASP9, CCL19, CCND3, CCNT1, CD27, CD80, CDC25C, CDH1, CDK13, CERKL, CFAP69, CFC1, CFC1B, CNTN3, CREB3L3, CRIM1, CTSF, CUL3, CXCL2, CXCR2, CYSLTR2, DAG1, DBF4B, DCP1A, DERL2, DYNC2H1, EIF2AK2, EPS8L2, ERAP1, FBXL19, FEZF1, FIGN, FIS1, FMNL3, FRMD7, GAA, GPR15LG, H2BC11, HPF1, HPS3, HSP90B1, IL23A, IL36R, IL6R, INSRR, IRF1, ISY1, JAK2, JUND, KLHL3, LAPTM5, LCE3E, LGALS9, LOXL1, LRBA, LRP6, MAPK3, MAPK7, MAPK9, MARK1, MCPH1, MEF2C, MEIOSIN, MEIS1, MFAP2, MFNG, MLXIPL, MPL, MRGBP, MRPS15, MSMO1, MTHFR, MX2, MYBPC3, MYBPH, MYH9, MYO7A, NALF1, NCF1, NDUFB10, NDUFS5, NEURL1, NGFR, NHERF1, NOL8, NR1H2, NT5M, NTRK3, NUCLEOLIN, OR2A4, OR2T27, OR56A3, PABPN1, PAK2, PDLIM7, PI4K2A, PIWIL2, PLCB2, POLR1B, PORCN, POU4F1, PPBP, PPCDC, PPP2R2D, PPP3R1, PRDM12, PRDM9, PRKCE, PRKDC, PROX1, PSEN1, PSMC2, PTK6, PTPN6, RALGAPA2, RARRES2, RCC2, RIC8A, ROCK2, ROR1, ROR2, RSPH6A, SELENOP, SEMA3G, SEMA4C, SEMA4G, SEPTIN2, SEPTIN5, SH3GL2, SHANK3, SLC12A9, SLC30A2, SLC34A1, SLC6A3, SLC6A9, SLC9A1, SMAD4, SMARCD2, SMN1, SOCS1, SP1, SPP1, SREBF2, SS18, STAM, STK3, STRA6, STX10, SYNJ2, TFRC, THBS1, TIE1, TIMM50, TLR8, TM9SF4, TMEM135, TMEM38B, TMSB4X, TNFRSF1A, TNFSF12, TPM1, TRAF4, TRAT1, TRIAP1, TSPAN14, TSPY1, TSPYL6, TUBB8, UBA52, UBC, UBE2H, UBE2O, UBE3A, UCP2, VCP, VN1R1, XBP1, YY1, ZBTB16, ZBTB7A, ZFAND2A, ZFP36L2, ZNF133, ZNF304, ZNF680

Column: mmc5.xlsx-h_all_v2022_1_Hs_symbols-Unnamed_770
Genes (210): ABCC1, ABHD17A, ACSBG2, ACSM4, ADA2, ADAM15, ADGRG6, ADIPOQ, ALLC, ATP2B3, ATP5IF1, BAD, BAK1, BECN1, BMP4, BMP6, BMP8A, C4A, C4B, CABP4, CACNB3, CALM2, CAMK2G, CANT1, CARD11, CCL21, CCNB2, CCNT2, CD164, CD86, CDK5R2, CEMIP, CFAP107, CHP2, COQ10A, CUL2, CXCL3, CXCL9, DDR2, DNAJC3, DPEP3, DYNLL2, E2F8, ENTPD7, FKBP10, FOCAD, GORASP1, H1-10, H2BC1, HAPLN4, HAUS2, HEATR1, HEPH, HIP1R, HYAL2, IL18R1, IL6ST, IL9R, INKA2, INSM1, IRAG2, IRF2, ISG15, ITGA6, JAK3, KIF20B, KIR2DL4, KITLG, KIZ, KRAS, LATS1, LCK, LEPROT, LRP5, LRRC8C, LRRC8D, MAFA, MAPK11, MAPK13, MAPK7, MAST4, MBP, MECR, MEIS2, MGAT1, MIB1, MICALL1, MPP1, MRPS11, MSTO1, MTRFR, MUC1, MYC, MYDGF, MYF5, MYH9, MYLK, MYO7B, MZB1, NCF1, NDEL1, NDUFC1, NDUFS6, NEB, NFKBID, NKX2-1, NKX3-1, NRDE2, NUP54, NXT2, OR2T35, OR4K1, OR56A5, OTUD7B, P2RY12, PAK3, PARPBP, PDE8A, PDGFD, PELI1, POGLUT1, POU4F2, PPFIA2, PPP2R5B, PPP4R1, PRKN, PSAP, PSMG2, RAB3A, RAP2C, RB1, RDX, RGMA, RHOBTB1, RHOC, ROR2, RORA, SC5D, SCARB1, SCLY, SEPTIN4, SFRP2, SHISA6, SIX1, SLC11A1, SLC19A1, SLC20A1, SLC30A3, SLC6A4, SLF1, SMAD1, SMAD5, SMARCD3, SMN2, SOCS6, SP100, SPACA1, SPATA31A3, SPHK1, SPIN2B, SRRT, SS18, ST3GAL3, STAT1, STK3, STK4, STMN3, SVOP, TAOK3, TCL1A, TEX264, TGFB1, TJP1, TMED7, TMEM106B, TMEM165, TNKS, TNR, TPM2, TRAF2, TRIM21, TRIM39, TRIM41, TRNP1, TRPC1, TRPV4, TSPO, TUBAL3, TUBB6, TWIST1, U2AF1L4, UBA1, UBA52, UBE2I, UCN, UMOD, UNCX, VCAM1, VEGFC, VPS37B, WNT3A, XPO5, XRCC2, ZBTB7B, ZCCHC7, ZFY, ZNF134, ZNF148, ZNF490, ZNF580

Column: mmc5.xlsx-h_all_v2022_1_Hs_symbols-Unnamed_771
Genes (211): AACS, ADAMTS9, ANGPT4, AQP9, ARG1, ARHGAP9, ARMC1, ASAP1, ASB4, ASH2L, ATP13A4, ATP2B4, ATRX, BAAT, BECN1, BMP6, BMP7, C1orf146, C2CD2L, C4B, C4BPA, CACNB4, CALM2, CALM3, CAMK2N2, CANX, CBLB, CCL23, CCND1, CCNE2, CD27, CD83, CD84, CDCA8, CHRNA9, COX5A, CTSA, CUL1, CXCL5, CYP26B1, DAB1, DCUN1D5, DDR2, DEFB126, DMAP1, DPF2, EIF2AK4, ERGIC1, FAM111B, FANCL, FBXW7, FGF18, FMN2, FZD3, GET3, GGTLC1, GMNN, GOPC, GRAMD1C, GSDMC, H2BC11, HAUS8, IDH1, IGFL3, IHH, IL10RA, IL17RC, IL7R, INA, IRF3, JHY, KCTD17, KIF15, KLF3, LBH, LCP1, LEF1, LIAT1, LPL, LRP1, LRP5, MAD2L1BP, MAP2K1, MAP3K5, MAPK8, MBIP, MCF2, MGAT2, MIF, MIP, MOB2, MRPS9, MUSK, MYD88, MYDGF, MYH10, MYH9, MYO1A, MYOC, NAT8, NDUFC2, NDUFS8, NEK2, NEUROG3, NKD2, NLGN3, NNMT, NUFIP2, OR10A6, OR4A47, OR6J1, OXR1, PDE11A, PDGFA, PGAM1, PHB1, PINK1, PKN2, PLEC, POMK, PPFIA1, PRKD1, PSAPL1, PSENEN, PSMB11, PSME1, PTAFR, PTK7, PTPN11, PTPRC, RAB6A, RASIP1, RBM28, RBM4, RDH11, RGN, RHOA, ROCK1, ROR2, RPE, RPL17, RPTOR, SCARB2, SCD, SELE, SELENON, SEPTIN2, SERPINB7, SFRP4, SGPL1, SHH, SHPRH, SLC12A2, SLC17A7, SLC27A1, SLC30A4, SLC34A1, SLIRP, SMAD2, SMAD6, SMARCE1, SMIM20, SNAP23, SNAP91, SNCA, SOCS5, SOD1, SPATA31A5, SRGAP2C, SRI, ST8SIA1, STAT3, STIL, STK11, STK4, STOX2, SUMO1, SYVN1, TGFB2, TJP1, TLN1, TLR2, TMEM38B, TNFSF18, TNFSF8, TNS1, TP53INP1, TPM3, TRAF5, TRIM23, TRPC3, UBA7, UBE2L3, UBL4A, UCP1, UGCG, UMODL1, UMPS, VEGFC, VIL1, WASHC3, WDR83OS, XRCC5, YES1, YY2, ZCCHC13, ZFP36L1, ZNF136, ZNF382, ZNF517, ZP3

Column: mmc5.xlsx-h_all_v2022_1_Hs_symbols-Unnamed_772
Genes (209): ACVR1, AKIRIN2, AKR1B10, ALKBH7, ANGPTL4, AP3B1, ARHGAP18, ARHGEF10, ARNT, ASCL1, BAD, BCL2, BCL2L1, BCR, BMP7, BORA, BSX, C1QTNF12, C4BPA, C4BPB, C6orf120, CAB39L, CACNA1S, CAMP, CC2D2A, CD177, CHMP6, CHRNA10, CRTAM, CTDP1, CWC22, CXCL11, CXCL6, CXCL8, CYP4F12, DDR2, DYRK2, EEPD1, EIF2B5, ELP3, EMILIN3, ENC1, ENPP2, EZR, FBXO31, FCHSD1, FGF16, FIS1, FXR2, FZD3, FZD5, GPATCH2, GRAP2, H4C9, HAMP, HDAC7, HDAC8, HMX3, HROB, HYAL2, IDH2, IGFBP3, IKBKB, IL10RB, IRF4, IRS1, KARS1, KBTBD8, KIF22, KLF4, LDHC, LPIN3, LRP1, LRP2, LTA, LTBP4, LY86, MAP2K1, MAP2K2, MAP2K5, MDK, MEN1, MGAT3, MKKS, MMP25, MRPS6, MTG1, MYB, MYH10, MYL3, MYO1C, MYO7A, N4BP1, NAPG, NDUFA13, NDUFS1, NDUFV2, NEFM, NELL2, NHLRC1, NODAL, NPS, NR1H2, NUMA1, OR4C45, OR4X1, ORMDL3, PDLIM1, PDXP, PLK1, POLR1C, POU5F1, PPL, PPP1R12A, PPP2CA, PRDM10, PRKAG2, PRKN, PRNP, PRSS57, PSEN1, PSG8, PSMD1, PSME2, PSMG4, PTGDS, PTPRG, RAB13, RHOC, RIPK1, SCO1, SCX, SEC61A2, SEMA5A, SEMA7A, SEMG1, SERINC4, SERPINE2, SHCBP1L, SHOX2, SIRT7, SKIL, SLC12A2, SLC1A1, SLC22A14, SLC37A3, SLC6A11, SLIT1, SMAD3, SMAD9, SMG9, SNTB2, SOS1, SOST, SP100, SPHK2, SPSB3, SRCIN1, SREBF1, SRSF2, SRSF9, STAT1, STAT3, STAT5A, STK11, STK32B, STMN3, SUV39H1, SV2A, SWI5, SYN3, TAS2R38, TBC1D17, TELO2, TGFBR2, TLR2, TLR3, TMEM108, TMEM33, TNFRSF8, TPBG, TPM4, TRAPPC4, TRIM47, TRPC4, TRPM1, TRPM4, TSG101, TSPY9, TWSG1, TXNIP, UBE2A, UBE2N, UCP1, UCP2, UGT8, VEZT, VIM, VNN1, XRN1, ZAP70, ZBTB7A, ZC3H15, ZMAT5, ZNF140, ZNF624, ZNF639, ZP3, ZRANB1

Column: mmc5.xlsx-h_all_v2022_1_Hs_symbols-Unnamed_773
Genes (210): ACSS2, ACTG1, ACTN4, ADIPOQ, ADPRS, ARG2, ARRB2, ATP2B4, ATP2C2, BAP1, BBS10, BCCIP, BCL10, BHMT, BMAL1, BMP2, BMP8B, BMPR1A, BMPR2, BTC, C4BPB, CACNA2D1, CALCR, CAMKK1, CAPN1, CCND1, CD33, CDC6, CELF4, CEMIP, CHID1, COPRS, CREG1, CUL4B, CXCL8, DDR1, DEGS1, DNAJC3, DST, EGLN2, EIF2AK2, ENTPD7, FGF23, FOXL2, FZD4, GADD45B, HAVCR2, HEATR1, HERC1, HLA-DQB1, IDH3A, IGFBP1, IL11RA, IL1A, IL27RA, IL36G, IL9, INSIG2, IRF5, ITGA1, ITGA8, ITLN1, JPH3, JUP, KDM8, KDR, KIF3B, KIF7, KRT18, L3MBTL4, LACRT, LAMC1, LEP, LIN37, LNPEP, LRP3, LRP6, LTB, MAF, MAP2K1, MAP2K2, MAP2K5, MAP4K4, MAP9, MAPKAPK3, MC5R, MDC1, MECP2, MELTF, MGAT5, MLH1, MLXIPL, MMP9, MPPE1, MPZL1, MRPL49, MRPS18A, MRPS5, MVB12B, MYADM, MYL4, MYO1D, MYO9A, NCOA3, NDUFS2, NDUFV3, NEFH, NEK9, NEUROG1, NOLC1, NOS1, NOTCH2NLA, NR1I2, NR2E1, NRP2, NUBP1, NUPR2, ONECUT3, OR5H14, PAF1, PAM16, PAX2, PBK, PDPK1, PIAS4, PIGQ, PIN1, PLEKHA5, PLP1, PLSCR3, PPP1CA, PPP1R10, PPP1R14A, PPP2CB, PRAMEF1, PRSS22, PSMC3, PSTPIP2, PTAFR, PTPRJ, RAB11A, RAC1, RBM23, RET, RFPL1, RHBG, RHEX, RNASEK, RNF111, RPAIN, RPL10, RRM1, RTN4, SEMA6A, SFTPB, SFXN1, SHANK1, SIAH1, SIRT6, SLAMF7, SLC17A6, SLC25A36, SLC4A10, SLC7A10, SLC8A1, SMS, SNX9, SOS2, SPRY4, SPTLC2, SREBF2, SRSF6, STAT3, STAT5B, SUGP1, SUPT6H, THBS4, TLR4, TMEM175, TNFRSF14, TPO, TPR, TRIM55, TRPC5, TRPV1, TSPY3, TSSK3, TTC3, TTC4, TXNDC12, UBE2B, UBE2V1, UBE3C, UBR5, UCP2, UCP3, USF2, VIP, WDR77, WIPF2, XCL1, ZC3H6, ZFHX3, ZFP36, ZFP36L2, ZNF141, ZNF219, ZNF319, ZNF577, ZNF774

Column: mmc5.xlsx-h_all_v2022_1_Hs_symbols-Unnamed_774
Genes (209): ACHE, ACTB, ACTG1, ACVR1B, ANO2, ARHGEF6, ASAH2B, ASB15, ATCAY, ATP1A4, ATP9B, AURKA, AXIN1, BAG6, BCL2L1, BDH2, BMPR1A, C3, C5, CACNB1, CALM3, CALR, CAV1, CCNT1, CD27, CD36, CENPS, CEP55, CHMP1B, CMAS, COLEC11, CUL4A, CX3CL1, CXCL9, CXCR2, CXCR4, DGCR8, DNAJB12, DNAJC3, EDEM1, EPX, ESPL1, EXOSC5, FERMT1, GFRAL, GGH, GJD2, GOLGA6B, GOLT1B, GPR157, GPRC5B, H2AC4, H4C15, HLA-DMB, HSD17B12, HVCN1, IDH3B, IKBKG, IL12B, IL1B, IRF7, ITGA2, ITGA5, KDM5D, KHK, KITLG, KRT13, LGALS3, LRP4, LRP5, LRRC52, LSM2, LTBP1, LUM, MAFG, MAGED1, MAP2K2, MAP2K6, MEF2A, METTL18, METTL3, MID1, MRPL41, MRPS10, MTPAP, MYO10, MYO5A, MYO9A, MYO9B, NAPG, NCK1, NDRG4, NDUFA13, NDUFS3, NEFL, NEK11, NEO1, NPM1, NR1H4, NR2E1, NRARP, NRP1, NUGGC, NVL, NXF3, OAS2, OPN1LW, OR5D13, OR5H15, PARP14, PAX6, PCDH8, PCGF2, PCNA, PDE2A, PDE4D, PDGFB, PDHA1, PERP, PHOX2B, PKD1, PLCZ1, PLS1, PPP1CB, PPP1R12A, PRAMEF2, PRKX, PSTPIP1, PTAFR, PTCH1, PTGER1, PTPRK, RAB29, RAB33B, RAC2, RHOB, RHOG, RIPK2, RP1L1, RPL13, RPL14, RRM2, SCGB1A1, SFTPC, SFXN5, SH3BP5, SLC38A7, SLC8A3, SLIT1, SMAD7, SNAI2, SNCA, SOX17, SOX2, SPACA1, SPAST, SPEF2, SPI1, SPTBN2, SRF, ST6GAL1, STAT5B, STK24, STX3, STYK1, SUCO, SV2A, SYK, TAF11L2, TBX20, TESC, TEX14, TFDP3, THAP1, THY1, TIGAR, TMEM59, TMF1, TMSB10, TRAK2, TRIM27, TRIM63, TRIM68, TRPC5, TRPC6, TRPV5, TSPY4, TTYH1, TXNDC15, UBE2D1, UBE2V2, UCP3, USP17L1, USP17L24, VARS1, VDR, VPS37D, VRK1, VRK2, WDR48, WHR1, XPNPEP3, ZBED1, ZDHHC16, ZKSCAN2, ZNF16, ZNF471, ZNF830, ZP4

Column: mmc5.xlsx-h_all_v2022_1_Hs_symbols-Unnamed_775
Genes (211): ABCG2, ACHE, ACSM3, ACVRL1, ADAM17, ADAMTS1, ADGRB2, ADIPOR1, ALKAL1, AQP1, ARF1, ARID1A, ARK2C, ATP1A1, ATP2A3, AXIN2, BAG5, BMP4, BMP7, BMPR1B, BMPR2, BOD1, BOK, BRME1, C1GALT1, C5AR1, CABP5, CACNB2, CARD11, CAV2, CDK5R2, CFLAR, CHMP1B, CHURC1, CLDN5, CRTAM, CST7, CUL3, CXCL12, CXCL9, DEFA1B, DHH, EBF4, EIF2AK2, FADD, FBXL12, FGG, GALNT16, GHRL, GINS4, GNG7, GPR68, GRXCR2, H4C14, HAND2, HELT, HERPUD1, HES2, HPS6, HSD17B11, HYAL3, IDH3G, IL12RB1, IL6, ISG20, ISL2, ITGA2B, KDM2B, KIF14, KIF22, KIF23, KIF4B, KIT, KLF3, KMT2E, KNTC1, KRT28, LAMP2, LAMTOR1, LGALS8, LPA, LRP6, LTA4H, LTBP3, LXN, LYL1, MAGEA3, MAP2K3, MAP6D1, MAP7, MAPT, MCU, MEF2C, MME, MPV17, MRPL40, MRRF, MYEF2, MYO10, MYO5B, MYOC, MYOD1, MYOM2, NAB2, NAPA, NDUFAF7, NDUFV1, NEB, NEK2, NHLH2, NXF2, OAS1, OR5D16, OR5K3, PCDH9, PDE8A, PDGFRA, PGLYRP4, PIGT, PINK1, PLA2G4A, PLS3, POLR3D, PPP1CC, PPP2CA, PRKAA1, PRKDC, PRL, PRNP, PRSS2, PSMC6, PTBP2, PTEN, PTGFRN, PTGS2, PTPRM, PVRIG, RAB33B, RAC3, RBM28, RCN3, RCVRN, RGS2, RHEB, RHOA, RIF1, RMDN3, ROCK2, RPL38, RWDD1, SCARA3, SCARB1, SCG5, SDK2, SEMA3B, SEMG1, SEMG2, SHANK3, SHISA8, SKAP2, SLC12A6, SLC12A8, SLC22A4, SLC44A2, SLC46A2, SLC47A1, SLIRP, SMPD1, SORD, SPTBN1, SQSTM1, SRC, SRM, STATH, STK11, STX4, SYT8, TARM1, TAS1R2, TBCCD1, TEX101, TIPE3, TJP1, TMOD1, TNF, TPGS1, TRIM4, TRIM75, TRPC4, TRPC7, TRPM2, TSPY8, TTN, TUBAL3, UBE2D2, UBE3A, UMOD, UQCRC1, USP17L5, VEGFA, VIM, VNN1, VPS36, VSNL1, WAS, ZBTB16, ZFP91, ZNF385A, ZNF622, ZNF706, ZNF850

Column: mmc5.xlsx-h_all_v2022_1_Hs_symbols-Unnamed_776
Genes (207): AACS, ABCC1, ABHD4, ACD, ACTB, ADCK1, AGBL3, AIMP1, ALKBH8, AP3D1, ARHGAP17, ARID4B, ATP1A2, ATP5F1A, AURKB, AXIN2, BACH1, BAG2, BAG3, BCL2, BCL6, BIN3, BMAL1, BMPR1A, BMPR2, BORA, BRCA1, BST1, C6, CABP1, CACNB3, CARMIL3, CAV3, CCN6, CCNT2, CD28, CDC25A, CDC42BPG, CENPW, CEP76, CHCHD6, CHST1, CLDN10, CNOT2, CUL2, DALRD3, DERL3, DHFR, DHX58, DLGAP5, DNAJC3, DRG1, DYRK3, EBI3, EEF1E1, EGLN1, EIF2AK2, ELP3, EMC6, FAM8A1, FERMT3, FGA, FTO, FXR1, FZD4, GLRX2, GOPC, GREM2, GSKIP, HDAC3, HHATL, HLA-DRB4, HOXB2, HSD17B14, ICAM5, IDI1, IL10, IL12RB2, IL23A, IL36G, IL6R, INSIG2, IPO5, IRX4, ITGA2, ITGA3, JCAD, KCNQ5, KIF18A, LAG3, LEUTX, LGALS9, LITAF, LMOD3, LNX1, LRP1, LRP5, LTA, MAGOH, MAN1C1, MAP2K5, MAPK8IP1, MAST4, MAX, MCOLN1, MEIS1, MEPCE, MITF, MME, MMP27, MMP8, MRPL38, MSH2, MYLK3, MYO6, MYOC, NALF1, NAP1L2, NDUFS4, NIBAN2, NLGN2, NOX5, NRDC, NSD2, OAS2, OR51E2, OR5K4, OR5W2, PACC1, PBRM1, PDE3A, PIH1D1, PLA2G5, PLTP, PMEPA1, POU6F1, PPP1R12A, PRSS3, PTGDS, PTGIS, PTPRC, PTPRO, PWP2, RAP1A, RCN3, RGMA, RGS8, RIF1, RIOK3, RLIM, RMDN3, ROCK2, RPS6, RPSA, SCO2, SEC24C, SIGLEC1, SLC39A4, SLC9A7, SNAI2, SNCA, SNU13, SNX21, SOX9, SPANXB1, SQSTM1, SRC, SRXN1, STMN1, STX5, SUMO1, SUMO4, SYT15, TADA2A, TAF11L2, TAL1, TAS1R1, TEKT3, TENT5C, TMEM150C, TMIGD1, TMSB4X, TNF, TPR, TRIM21, TRMT6, TSHR, TTC21B, TULP1, UBA52, UBE2D3, UBE2Z, UQCRFS1, USP34, VCAM1, VEGFC, VEZF1, VSIR, WARS1, WNT3A, WNT5A, ZFP36L2, ZNF148, ZNF492, ZNF571, ZNF75A, ZPR1

Column: mmc5.xlsx-h_all_v2022_1_Hs_symbols-Unnamed_777
Genes (207): ALDH1A2, AP3B1, ARHGAP11B, ARHGDIB, ARHGEF2, ARL8B, ASAP1, ASB10, ASCL1, ATAT1, ATF1, ATL1, ATP1A3, BAG2, BCL11B, BMPR1B, BMX, BPGM, BRSK1, BST2, CACNB4, CACTIN, CALHM6, CAPN5, CAPRIN2, CARD9, CASP3, CCDC61, CCNB2, CCND3, CDC25B, CDCA8, CDK5R1, CEACAM6, CEMIP, CKAP5, CLDN5, CLDN8, CNOT3, COX4I2, CPNE3, CRISPLD2, CTNNBL1, CUL1, DHFR, DLG5, DNAI4, DNAJC3, DOLPP1, DUSP22, EDA, EGFL7, EIF4H, ERAP1, ERCC6L2, FGB, FZD8, GDF6, GFRAL, GPHRB, GPRC5A, HAO2, HIP1R, HMGA2, IL10RB, IL13RA1, IL36R, IL6ST, ING4, ITGA4, ITGA5, JMJD4, KBTBD13, KIF1A, KMT5A, KNDC1, KRAS, LAMA2, LEP, LPXN, LRPAP1, LRRC47, LTF, LY6H, MAN1B1, MAP3K7, MAP9, MAPK8IP1, MAPKAP1, MAPT, MASP1, MAZ, MBD3, MBIP, MCOLN3, METTL3, MKKS, MMP11, MMP12, MRPL36, MSN, MYO7A, NAB2, NBN, NDUFS5, NEDD9, NKX3-1, NR1D1, NR2C1, NUDT16L1, NUDT9, OAS3, ODAD4, OPHN1, OR5AC2, OR6C65, OR8H2, PDE3B, PDGFA, PGPEP1, PID1, PIWIL1, POM121C, PPARA, PPP2R1A, PRKACA, PRKDC, PRKX, PRNP, PROS1, PROX1, PRP4K, PRPH2, PTGER3, PTGES, PTPRJ, PTPRR, PYY, RAB3D, RAB8A, RAP2A, RD3, RELN, RGMB, RHBDD2, RHBG, RIT2, RNF112, RNF144A, RNF4, RPS7, SALL4, SDHA, SEMG2, SETD5, SFTPB, SH3GL3, SHQ1, SHROOM3, SLC25A27, SLC25A36, SLC7A5, SMARCC1, SNX1, SOD1, SOX11, SPAG16, SPANXA2, SPINK6, SPSB2, SPTBN4, SRI, SRPK2, SSBP1, STK3, STMN1, STYX, SUPT20H, SYT16, TAF9B, TAL1, TBX1, THADA, TLN1, TMSB4Y, TNFAIP2, TNFSF4, TNIP2, TRIM49D2, TRIM54, TWIST1, UBB, UBE2E1, UCHL1, UQCRH, USO1, VDR, VGF, WDPCP, WNK3, WNT5A, XBP1, YBX1, ZBTB17, ZBTB2, ZNF404, ZNF771

Column: mmc5.xlsx-h_all_v2022_1_Hs_symbols-Unnamed_778
Genes (205): ACTG1, ADAM22, AKAP12, APLN, APOC2, ARFGEF3, ASB14, ASCL2, ATAD5, ATP12A, ATP13A1, ATP6V1G1, BAD, BAG6, BAX, BBS1, BCCIP, BCL7A, BLM, BMERB1, BMP5, BPHL, BTC, CAMK2A, CASP3, CCNE2, CCR2, CD36, CD4, CD80, CDC73, CDK2AP1, CLDN6, CLEC19A, CNOT6, COG3, CUL7, CXCL16, CXCR2, CXCR4, CYP4F12, DEFB4A, DENND10, DIXDC1, DPH7, DYRK2, EGF, EIF4ENIF1, EPB41L5, EPPIN, ESAM, EZR, FABP9, FAM20C, FANCI, FER1L5, H4C12, HDGFL3, HES5, HHIP, HSP90B1, HYAL3, IFT52, IFT56, IL12A, IL13RA2, IL18R1, INTS10, ITGA5, ITGAM, KBTBD8, KCNJ1, KIRREL1, KLK7, LAMA3, LCAT, LEF1, LFNG, LHX1, LRP8, LTA4H, LTK, LYN, MAGOH, MARK1, MBD1, MCUR1, MET, MMP14, MORN2, MREG, MRPL34, MTMR2, MYB, NACA, NBL1, NBN, NCAM1, NCBP1, NDUFS6, NEFM, NMD3, NODAL, NRAP, NRIP1, NSF, NSUN2, OGT, OPRK1, OR11H1, OR6C68, OR8H3, ORAI1, OXSR1, PDE4B, PGS1, PHIP, PIAS4, PIP4K2C, PITPNA, PLA2G6, PLCE1, PLK1, PPARD, PPP2R2B, PRKAA1, PRL, PRNP, PROS1, PROX1, PRSS8, PSMD10, PSMF1, PTGER4, PTGS1, PTGS2, PTH, RAB19, RAD54L, RASGRF1, RASL11B, RBM3, RCC2, RELA, RELN, RHOA, RIF1, RNASEK, RNF40, ROBO1, RRM2, SDHB, SERP2, SERPINF1, SESN2, SFRP1, SIRT6, SKIL, SLIT1, SMO, SNURF, SNX2, SOX15, SPAG6, SPECC1, SPI1, SQSTM1, SSBP1, ST13, STIM1, STK4, SUPT5H, TAFAZZIN, TBL1XR1, TBX1, THAP1, TMED9, TMEM144, TNF, TNFAIP3, TP53I11, TSLP, TUT7, TXK, UBC, UBE2D4, UBE2G1, UBE2J1, UCHL3, UNC119, USH2A, UTRN, VAMP8, VIM, WEE2, WNT3A, WNT7A, XKR5, XRCC5, ZBTB7A, ZFAT, ZFP36, ZMIZ1, ZNF174, ZNF284
